Source: Rummagene, which extracts columns of genes from supplementary tables. Genes are given as human symbols even where the study used another organism, and not in the table's order.

Genes (18): BRD2, CHRNB1, CTSL, CTSS, CYSLTR1, DNMBP, DRD3, GNG12, GZMA, IL10RB, IL1B, IL4I1, LHB, NECTIN1, P2RY14, PRL, TLR2, TSHB
Column: fphys-09-00219.nxml--KEGG_gene
Caption: Forty of the **3**  Significantly changed genes and KEGG pathways in the brains of Nile tilapia grown for 49 days in brackish water vs. in freshwaterMHC1MAG, GMA, SIGLEC4LHBIL10RBGZMAGHFSHPRLLPAR6, P2RY5TNFRSF14, HVEMIL1BPTPRF, LARDRD3PVRL1VCAN, CSPG2TAARCYSLTR1IL22, IL-TIFCHRNB1MHC2TSHBP2RY14COL9ACOL4AGNG12LAMA3_5TLR2CTSSCTSLTUBAABCB3, TAP2CYP2JAOC3, AOC2, tynAIL4I1

Paper: PMC5862863
